Source: Rummagene, which extracts columns of genes from supplementary tables. Genes are given as human symbols even where the study used another organism, and not in the table's order.

Genes (6): BARD1 BRCA1 BRCA2 PALB2 RAD51C RAD51D
Column: pone.0336940.s003.xlsx-Sheet_1-Reversion_gene

Genes (16): FAU RPS13 RPS15 RPS16 RPS17 RPS18 RPS19 RPS20 RPS21 RPS23 RPS24 RPS25 RPS26 RPS27 RPS28 RPS29
Column: pone.0336940.s004.xlsx-Sheet_1-SOURCEID

Paper: PMC12622852
